Source: Rummagene, which extracts columns of genes from supplementary tables. Genes are given as human symbols even where the study used another organism, and not in the table's order.

Genes (14): ABI3BP AQP3 DCN EBF3 EPDR1 FBXO2 FRZB GPX3 LUM PDPN PITX1 PTGES SCARA5 SERPINA5
Column: ACR2-3-359-s004.docx-0-AC_marker_genes
Caption: was performed by using PerfeCTa SYBR Green SuperMix (Quantabio) and appropriate primers (Supplementary Table **2**)  Table S2  Click here for additional data file

Genes (250): ABHD3 ABTB2 ADAMTSL2 ADGRG6 ADPRH AHCYL2 AKR1E2 ANOS1 AOC2 APLF AQP3 ARL6 ATF7IP2 B3GNT7 B4GALNT3 B4GALT6 BAIAP2L1 BBS12 BCL2 BEX2 BEX5 BMF C17orf107 C1QTNF3 C4A CA11 CCDC126 CCDC149 CCDC7 CCDC85A CCN6 CD8B CD8B2 CDH19 CDKL1 CDRT4 CEP112 CHAC2 CHAD CHADL CHDH CHST1 CHST6 CILP2 CLCN4 CLEC3A CNMD CNNM3 CNTFR COL10A1 COL11A2 COL27A1 COL2A1 COL9A2 COL9A3 COLGALT2 CPAMD8 CREB3L4 CXCL14 CYP27C1 CYP2R1 DENND2D DIO3 DISP1 DLX5 DMAC2L DNAH11 DNAI4 DNAL1 DRC11 DYNC1I1 DYSF EFNA5 EGFLAM EMILIN3 EPM2A ERMP1 EXTL1 F5 FBXO2 FGFR2 FGFR3 FHIP1A FOXA3 FRMD4B FRY FRZB FXYD6 FXYD6-FXYD2 FZD9 GAB1 GABRA4 GBGT1 GBP4 GDAP1 GFOD1 GLCCI1 GPC5 GPR75 GPR88 GPRC5B GPRC5C GSDMB HECTD2 HHAT HHIPL2 HIP1R HR HSD17B7 IBSP IL17D INTS6L IQCK ISG20 ISYNA1 ITIH6 KCNA6 KCNK5 KCNQ5 KCNT2 KCTD14 KIAA1755 KIF27 KLHDC1 KRT18 KRT8 LAG3 LNP1 LNX2 LRATD2 LURAP1 MAP3K10 MARCHF9 MATN3 MCOLN2 MCTP2 MDFI MELTF METTL25 MFAP3L MIA MIA2 MPZL3 MSI2 MSMP MYO5B NEBL NIM1K NKX3-1 NOS2 NPAS2 NPIPB15 NRK NSUN3 OSBPL10 PALD1 PALS2 PARP16 PCDHB15 PCDHB4 PCDHGA2 PEG3 PHKA1 PHOSPHO1 PIEZO2 PIWIL4 PKN3 PPP1R3F PPT2 PRKCQ PRKCZ PTPDC1 PTPN4 PUS10 PXYLP1 RAB11FIP4 RANBP3L RAP1GAP2 S100A1 SANBR SBSPON SCARB1 SCIN SCNN1A SCUBE1 SDK2 SDR42E1 SEC14L2 SERINC5 SERPINA10 SERPINA5 SERPINA6 SGK3 SHISA2 SIRT5 SLC14A1 SLC38A3 SLITRK4 SNORC SOX9 SPATA2 SPINT2 SSTR2 SSTR5 ST6GAL1 SYBU TAC1 TACC2 TAF1A TBC1D32 TBX4 TCEAL2 TESK2 TET1 TF TGFA TIAM2 TMEM26 TMEM67 TOR4A TRAF1 TRPV4 TSPAN2 TTLL4 TTLL7 TUBD1 TVP23C UCP2 USP6NL XKR9 ZBTB46 ZFAND4 ZNF232 ZNF253 ZNF385C ZNF385D ZNF483 ZNF486 ZNF564 ZNF594 ZNF680 ZNF764 ZNF778 ZNF782 ZNF785 ZNF836 ZNF853 ZNF92 ZSCAN16 ZSCAN9
Column: ACR2-3-359-s006.xlsx-S4B_-_diff_exp_sample_type-Table_S4B_Sorting_of_all_6430_differentially_expressed_genes_according_to_the_sample_types_in_which_they_are_expressed
Caption: 5117 (44%) were likely housekeeping genes (less than twofold differences in expression) (Supplementary Table **4A**)  Table S4  Click here for additional data file

Genes (252): ABHD3 ABTB2 ADAMTSL2 ADGRG6 ADPRH AHCYL2 AKR1E2 ANOS1 AOC2 APLF AQP3 ARL6 ATF7IP2 B3GNT7 B4GALNT3 B4GALT6 BAIAP2L1 BBS12 BCL2 BEX2 BEX5 BMF C17orf107 C1QTNF3 C4A CA11 CASP12 CCDC126 CCDC149 CCDC7 CCDC85A CCN6 CD8B CD8B2 CDH19 CDKL1 CDRT4 CEP112 CHAC2 CHAD CHADL CHDH CHST1 CHST6 CILP2 CLCN4 CLEC3A CNMD CNNM3 CNTFR COL10A1 COL11A2 COL27A1 COL2A1 COL9A2 COL9A3 COLGALT2 CPAMD8 CREB3L4 CXCL14 CYP27C1 CYP2R1 DENND2D DIO3 DISP1 DLX5 DMAC2L DNAH11 DNAI4 DNAL1 DRC11 DYNC1I1 DYSF EFNA5 EGFLAM EMILIN3 EPM2A ERMP1 EXTL1 F5 FBXO2 FGFR2 FGFR3 FHIP1A FOXA3 FRMD4B FRY FRZB FXYD6 FXYD6-FXYD2 FZD9 GAB1 GABRA4 GBGT1 GBP4 GDAP1 GFOD1 GLCCI1 GPC5 GPR75 GPR88 GPRC5B GPRC5C GSDMB HECTD2 HHAT HHIPL2 HIP1R HR HSD17B7 IBSP IL17D INTS6L IQCK ISG20 ISYNA1 ITIH6 KCNA6 KCNK5 KCNQ5 KCNT2 KCTD14 KIAA1755 KIF27 KLHDC1 KRT18 KRT8 LAG3 LNP1 LNX2 LRATD2 LURAP1 MAP3K10 MARCHF9 MATN3 MCOLN2 MCTP2 MDFI MELTF METTL25 MFAP3L MIA MIA2 MPZL3 MSI2 MSMP MYO5B NEBL NIM1K NKX3-1 NOS2 NPAS2 NPIPB15 NRK NSUN3 OSBPL10 PALD1 PARP16 PCDHB15 PCDHB4 PCDHGA2 PEG3 PHKA1 PHOSPHO1 PIEZO2 PIWIL4 PKN3 PPP1R3F PPT2 PRKCQ PRKCZ PTPDC1 PTPN4 PUS10 PXYLP1 RAB11FIP4 RANBP3L RAP1GAP2 S100A1 SANBR SBSPON SCARB1 SCIN SCNN1A SCUBE1 SDK2 SDR42E1 SEC14L2 SERINC5 SERPINA10 SERPINA5 SERPINA6 SGK3 SHISA2 SIRT5 SLC14A1 SLC38A3 SLITRK4 SNORC SOX9 SPATA2 SPINT2 SSTR2 SSTR5 ST6GAL1 SYBU TAC1 TACC2 TAF1A TBC1D32 TBX4 TCEAL2 TCEAL6 TESK2 TET1 TF TGFA TIAM2 TMEM26 TMEM67 TOR4A TRAF1 TRPV4 TSPAN2 TTLL4 TTLL7 TUBD1 TVP23C UCP2 USP6NL XKR9 ZBTB46 ZFAND4 ZNF232 ZNF253 ZNF286A ZNF385C ZNF385D ZNF483 ZNF486 ZNF564 ZNF594 ZNF680 ZNF764 ZNF778 ZNF782 ZNF785 ZNF836 ZNF853 ZNF92 ZSCAN16 ZSCAN9
Column: ACR2-3-359-s006.xlsx-S4B_-_diff_exp_sample_type-Unnamed_1
Caption: 5117 (44%) were likely housekeeping genes (less than twofold differences in expression) (Supplementary Table **4A**)  Table S4  Click here for additional data file

Genes (393): ABCA8 ABCG1 ACACB ACKR1 ACP5 ACSL5 ACSS3 ACTA1 ACTN2 ADAMTS4 ADCY4 ADGRF5 ADGRG7 ADH1A ADH1C ADH4 ADIPOQ ADSS1 AIF1 AKR1B15 ALDH1A1 ALOX5AP AMN1 ANGPTL7 ANGPTL8 ANKRD2 APLN APOB APOBEC3D APOC1 ARHGAP20 ARHGAP6 ARHGEF15 ARHGEF26 ARRB2 ATP2A1 AZGP1 BCAM BCL2A1 BCL2L11 BTNL9 C12orf76 C1orf115 C1orf162 C2CD4B C3AR1 C5AR1 C7 CA3 CALCRL CASKIN2 CCDC122 CCDC69 CCL7 CCNK CCR1 CCR7 CD163 CD34 CD36 CD4 CD53 CD83 CD93 CDH5 CEBPA CEP126 CFAP69 CHRDL1 CHST7 CIDEA CIDEC CISH CKM CLDN5 CLEC14A CLEC1A CLIC5 CLSTN2 CMYA5 CPM CPVL CSF1R CSF2RB CSF3 CTSH CTTNBP2 CX3CL1 CXCR4 CYB5R5 CYBB CYP4A11 CYP4B1 CYP4X1 CYP4Z1 CYP7B1 CYYR1 DAAM1 DENND2A DES DGAT2 DGKD DIPK2B DLL4 DNAJA4 DOCK4 DOCK6 DYNLT4 EBLN2 ECHDC2 ECSCR EDNRB EEF1A2 EGR3 ELAPOR2 ELMO1 EMB EMCN ENO3 ENPP4 ENTPD1 ESAM EVI2B F11R F2RL3 F8 FABP4 FAM107A FAM131A FAM13A FAM221A FCGR2A FGR FHL5 FKBP5 FMO2 FOLR2 FPR1 FPR3 FXYD1 GIMAP2 GIMAP4 GIMAP5 GIMAP6 GIMAP7 GIMAP8 GJA4 GK GMFG GNA14 GPR4 GRK3 GYG2 HAVCR2 HCK HCLS1 HERC5 HLA-DPA1 HLA-DQB1 HSPA4L HTRA4 ICAM2 IGF1 IL10RA IL32 IL33 IL33R IL3RA INMT INO80D ITGB2 ITPKB KBTBD12 KCNIP2 KDM6B KDR KLHL25 KLHL26 KLHL41 L1TD1 LAIR1 LAMA5 LARGE1 LCP1 LEP LEPR LILRB5 LIPE LONRF3 LPAR6 LPL LRRC25 LRRC8C LY75-CD302 MAGI3 MAMDC2 MAOA MAP3K1 MARCO MAST4 MB MCTP1 MECOM MEOX1 MGST2 MILR1 MISO1 MLF1 MLXIPL MMRN1 MOB3B MPEG1 MRTFB MS4A4A MS4A6A MS4A7 MSR1 MTERF2 MTSS1 MYBPC1 MYCT1 MYH1 MYH11 MYH7 MYL1 MYL11 MYL2 MYL3 MYOM1 MYOZ1 NAF1 NCF2 NCKAP1L NEB NEURL1B NFATC2 NNAT NOD1 NOSTRIN NOX4 NPIPB5 NPTX2 NR1H3 NR4A1 NR4A3 NRAP NUAK2 OBSCN PABIR3 PARP8 PCDH1 PCK1 PDE2A PDE3B PELI2 PLCB1 PLEK PLEKHG1 PLIN1 PLIN4 PLN PLVAP POU2F1 POU5F1 PPARG PPM1K PPM1L PPP1R12B PPP1R1A PPP1R27 PPP2R2A PPTC7 PREX2 PRKAR2B PRKCH PRKD2 PRR29 PTK2B PTP4A3 PTPRB PYGM RAB11FIP1 RAB20 RALGAPA2 RAMP2 RAMP3 RASGEF1B RBM38 RBP7 RBPMS RENBP RGS1 RGS5 RILP RNASE6 RND1 RNF122 RNF227 RRAD S100A8 SAA1 SCARF1 SDCBP2 SDK1 SELE SEMA3G SEMA4B SEMA6B SH3BGRL2 SHANK3 SHE SHROOM4 SIAH1 SIK1 SINHCAF SLC10A6 SLC11A1 SLC12A7 SLC15A3 SLC19A3 SLC25A29 SLC29A4 SLCO2B1 SLCO4A1 SLN SMTNL2 SOX17 SPARCL1 SPATA2L SPATA6 SPI1 SPNS2 SPRY1 SSH2 ST6GALNAC2 STAB1 STARD8 STARD9 STAT4 STXBP1 SYNJ1 SYNPO SYTL1 TAF4B TAMALIN TBC1D10A TC2N TCAP TCIM TDRP THEMIS2 THRSP TIE1 TLDC2 TLE3 TLR3 TMEM100 TMEM176B TMEM196 TMEM38A TMEM63A TNFSF10 TNFSF12-TNFSF13 TNNC1 TNNC2 TNNI2 TNNT1 TNNT3 TPPP3 TRARG1 TRIM52 TRIM63 TRIM73 TSPAN14 TSPAN7 TTN VMO1 VSIG4 VWF WNT11 XIRP1 ZCCHC2 ZFHX3 ZKSCAN3 ZNF101 ZNF136 ZNF254 ZNF333 ZNF438 ZNF44 ZNF703 ZNF721 ZSWIM4
Column: ACR2-3-359-s006.xlsx-S4B_-_diff_exp_sample_type-Unnamed_7
Caption: 5117 (44%) were likely housekeeping genes (less than twofold differences in expression) (Supplementary Table **4A**)  Table S4  Click here for additional data file

Genes (399): ABCA8 ABCG1 ACACB ACKR1 ACP5 ACSL5 ACSS3 ACTA1 ACTN2 ADAMTS4 ADCY4 ADGRF5 ADGRG7 ADH1A ADH1C ADH4 ADIPOQ ADSS1 AIF1 AKR1B15 ALDH1A1 ALOX5AP AMN1 ANGPTL7 ANGPTL8 ANKRD2 APLN APOB APOBEC3D APOC1 ARHGAP20 ARHGAP6 ARHGEF15 ARHGEF26 ARRB2 ATP2A1 AZGP1 BCAM BCL2A1 BCL2L11 BTNL9 C12orf76 C1orf115 C1orf162 C2CD4B C3AR1 C5AR1 C7 CA3 CALCRL CASKIN2 CCDC122 CCDC69 CCL23 CCL3 CCL7 CCNK CCR1 CCR7 CD163 CD34 CD36 CD4 CD53 CD83 CD93 CDH5 CEBPA CEP126 CFAP69 CHRDL1 CHST7 CIDEA CIDEC CISH CKM CLDN5 CLEC14A CLEC1A CLIC5 CLSTN2 CMYA5 CPM CPVL CSF1R CSF2RB CSF3 CTSH CTTNBP2 CX3CL1 CXCR4 CYB5R5 CYBB CYP4A11 CYP4B1 CYP4X1 CYP4Z1 CYP7B1 CYYR1 DAAM1 DENND2A DES DGAT2 DGKD DIPK2B DLL4 DNAJA4 DOCK4 DOCK6 DYNLT4 EBLN2 ECHDC2 ECSCR EDNRB EEF1A2 EGR3 ELAPOR2 ELMO1 EMB EMCN ENO1 ENO3 ENPP4 ENTPD1 ESAM EVI2B F11R F2RL3 F8 FABP4 FAM107A FAM131A FAM13A FAM221A FCGR2A FCGR2C FGR FHL5 FKBP5 FMO2 FOLR2 FPR1 FPR3 FXYD1 GIMAP2 GIMAP4 GIMAP5 GIMAP6 GIMAP7 GIMAP8 GJA4 GK GMFG GNA14 GPR4 GRK3 GYG2 HAVCR2 HCK HCLS1 HERC5 HLA-DPA1 HLA-DQB1 HSPA4L HTRA4 ICAM2 IGF1 IL10RA IL32 IL33 IL33R IL3RA INMT INO80D ITGB2 ITPKB KBTBD12 KCNIP2 KDM6B KDR KLHL25 KLHL26 KLHL41 L1TD1 LAIR1 LAMA5 LARGE1 LCP1 LEP LEPR LILRB5 LIPE LONRF3 LPAR6 LPL LRRC25 LRRC8C LY75-CD302 MAGI3 MAMDC2 MAOA MAP3K1 MARCO MAST4 MB MCTP1 MECOM MEOX1 MGST2 MILR1 MISO1 MLF1 MLXIPL MMRN1 MOB3B MPEG1 MRC1 MRTFB MS4A4A MS4A6A MS4A7 MSR1 MTERF2 MTSS1 MYBPC1 MYCT1 MYH1 MYH11 MYH7 MYL1 MYL11 MYL2 MYL3 MYOM1 MYOZ1 NAF1 NCF2 NCKAP1L NEB NEURL1B NFATC2 NNAT NOD1 NOSTRIN NOX4 NPIPB5 NPTX2 NR1H3 NR4A1 NR4A3 NRAP NUAK2 OBSCN PABIR3 PARP8 PCDH1 PCK1 PDE2A PDE3B PELI2 PLCB1 PLEK PLEKHG1 PLIN1 PLIN4 PLN PLVAP POM121C POU2F1 POU5F1 PPARG PPM1K PPM1L PPP1R12B PPP1R1A PPP1R27 PPP2R2A PPTC7 PREX2 PRKAR2B PRKCH PRKD2 PRR29 PTK2B PTP4A3 PTPRB PYGM RAB11FIP1 RAB20 RALGAPA2 RAMP2 RAMP3 RASGEF1B RASL10B RBM38 RBP7 RBPMS RENBP RGS1 RGS5 RILP RNASE6 RND1 RNF122 RRAD S100A8 SAA1 SCARF1 SDCBP2 SDK1 SELE SEMA3G SEMA4B SEMA6B SH3BGRL2 SHANK3 SHE SHROOM4 SIAH1 SIK1 SINHCAF SLC10A6 SLC11A1 SLC12A7 SLC15A3 SLC19A3 SLC25A29 SLC29A4 SLCO2B1 SLCO4A1 SLN SMTNL2 SOX17 SPARCL1 SPATA2L SPATA6 SPI1 SPNS2 SPRY1 SSH2 ST6GALNAC2 STAB1 STARD8 STARD9 STAT4 STXBP1 SYNJ1 SYNPO SYTL1 TAF4B TAMALIN TBC1D10A TC2N TCAP TCIM TDRP THEMIS2 THRSP TIE1 TLDC2 TLE3 TLR3 TMEM100 TMEM176B TMEM196 TMEM38A TMEM63A TNFSF10 TNFSF12-TNFSF13 TNNC1 TNNC2 TNNI2 TNNT1 TNNT3 TPPP3 TRARG1 TRIM52 TRIM63 TRIM73 TSPAN14 TSPAN7 TTN VMO1 VSIG4 VWF WNT11 XIRP1 ZCCHC2 ZFHX3 ZKSCAN3 ZNF101 ZNF136 ZNF254 ZNF333 ZNF438 ZNF44 ZNF703 ZNF721 ZSWIM4
Column: ACR2-3-359-s006.xlsx-S4B_-_diff_exp_sample_type-Unnamed_8
Caption: 5117 (44%) were likely housekeeping genes (less than twofold differences in expression) (Supplementary Table **4A**)  Table S4  Click here for additional data file

Genes (102): ACOT7 APCDD1L APOBEC3B ASF1B AURKB BRCA1 BUB1 BUB1B CAPN5 CCDC34 CCDC77 CDC45 CDC6 CDCA5 CDCA8 CENPA CENPE CENPH CENPM CENPO CENPU CHAF1B CIP2A CIT CKAP2L CLIC3 CLSPN CPAP DCLRE1B DCPS DEPDC1 DNAAF5 DTL EIPR1 EXO1 EZH2 FAM111B FANCI FNDC10 FOXRED2 GINS2 GPER1 GTSE1 H3-7 HECW2 HGH1 HJURP HMMR KCNN4 KIF15 KIF20B KIF4A KIFC1 KNL1 KNTC1 LIG1 LY6K MAD2L1 MKI67 MYBL2 MYPN NCAPH NDC80 NEIL3 NEK2 NUF2 OIP5 PAQR4 PCLAF PEG10 PIMREG PLK1 PLK4 PLSCR3 POC1A PRIM1 PRR11 PRXL2B PSRC1 RAD51AP1 RBL1 REEP4 RFC3 ROGDI SACK1D SEMA4F SHCBP1 SIPA1L3 SKA3 SORD SPAG5 STIL STIM2 THEM6 TMEM254 TRIM3 TRIP13 TROAP TTK TYMS WDHD1 ZNF367
Column: ACR2-3-359-s006.xlsx-S4B_-_diff_exp_sample_type-Unnamed_14
Caption: 5117 (44%) were likely housekeeping genes (less than twofold differences in expression) (Supplementary Table **4A**)  Table S4  Click here for additional data file

Genes (101): ACOT7 APCDD1L APOBEC3B ASF1B AURKB BRCA1 BUB1 BUB1B CAPN5 CCDC34 CCDC77 CDC45 CDC6 CDCA5 CDCA8 CENPA CENPE CENPH CENPM CENPO CENPU CHAF1B CIP2A CIT CKAP2L CLIC3 CLSPN CPAP DCLRE1B DCPS DEPDC1 DNAAF5 DTL EIPR1 EXO1 EZH2 FAM111B FANCI FNDC10 FOXRED2 GINS2 GPER1 GTSE1 H3-7 HECW2 HGH1 HJURP HMMR KCNN4 KIF15 KIF20B KIF4A KIFC1 KNL1 KNTC1 LIG1 LY6K MAD2L1 MKI67 MYBL2 MYPN NCAPH NDC80 NEIL3 NEK2 NUF2 OIP5 PAQR4 PCLAF PEG10 PIMREG PLK1 PLK4 POC1A PRIM1 PRR11 PRXL2B PSRC1 RAD51AP1 RBL1 REEP4 RFC3 ROGDI SACK1D SEMA4F SHCBP1 SIPA1L3 SKA3 SORD SPAG5 STIL STIM2 THEM6 TMEM254 TRIM3 TRIP13 TROAP TTK TYMS WDHD1 ZNF367
Column: ACR2-3-359-s006.xlsx-S4B_-_diff_exp_sample_type-Unnamed_15
Caption: 5117 (44%) were likely housekeeping genes (less than twofold differences in expression) (Supplementary Table **4A**)  Table S4  Click here for additional data file

Genes (34): AGFG2 ANK3 ATL1 ATRIP BLOC1S3 C8orf48 CCDC134 CDC7 CEP85 CNNM4 DBF4 DCLRE1A FIGNL1 GAREM1 GMPPB HENMT1 KCNMA1 LDOC1 LZTFL1 MLLT11 MMACHC NAP1L3 NGEF P3H2 PCDHGA11 POLA2 POP1 S100A2 TBC1D25 TIPIN TLCD1 TTLL5 UBASH3B XRRA1
Column: ACR2-3-359-s006.xlsx-S4B_-_diff_exp_sample_type-; ACR2-3-359-s006.xlsx-S4B_-_diff_exp_sample_type-Unnamed_35
Caption: 5117 (44%) were likely housekeeping genes (less than twofold differences in expression) (Supplementary Table **4A**)  Table S4  Click here for additional data file

Genes (88): ABTB1 ACAA1 ACCS ACVR2A ADAMTS14 ADCK5 AK5 ALDH4A1 APBB3 APCDD1 ARL15 BBC3 C22orf23 CACNA1C CALHM5 CAMK2N1 CCDC9B CDK3 CEMP1 CERKL CHN1 CNTN3 CPZ CROCC D2HGDH ERCC6 F10 FARP1 FBN2 FGF5 FMN2 FOXD1 FPGT GALT GJC1 GPR161 GSTT1 HDAC11 HEXD HMBS HSPA12A HSPB3 IFFO2 IFT140 IGIP IRAG1 IRX2 KIFC2 KPTN KRT19 LCAT LRRK1 MAPK11 MAPK12 MB21D2 MICALL2 MYL5 NBPF3 NECAB3 NINL NLGN1 OPLAH OXTR PAWR PLAG1 PRSS12 PSG4 PSG5 PYROXD2 QDPR QPRT RAB30 RNPEPL1 SCN8A SERAC1 SMIM13 SMYD3 SNPH STK11IP TENM2 TMEM187 TMEM44 TREX2 TRPM4 TXNRD2 WNT2 ZC2HC1A ZNF229
Column: ACR2-3-359-s006.xlsx-S4B_-_diff_exp_sample_type-Unnamed_22
Caption: 5117 (44%) were likely housekeeping genes (less than twofold differences in expression) (Supplementary Table **4A**)  Table S4  Click here for additional data file

Genes (296): ACBD7 ADAM32 ADAMTS9 ADAMTSL3 ADGRG2 AGAP6 AGPAT4 ALDH1A2 ALPK1 ALPK3 AMY2B ANGEL1 ANKRD42 AOC3 APOD AQP7 ARHGAP42 AS3MT ATAD2B ATF3 ATF7 ATOSA ATP6V0A2 ATP9B BAZ2B BBS5 BHLHE41 BRWD3 C2CD3 C4orf36 C5AR2 C9orf72 CADPS2 CBX7 CCDC125 CCDC3 CCDC66 CD40 CDKN1C CENATAC CFAP54 CGNL1 CHD7 CILP CIMAP1B CITED4 CLCN6 CLDN23 CLIC6 CNTRL COBLL1 COQ8A CREM CRISPLD1 CTH CYP26B1 CYP3A5 CYRIA CYSLTR1 DEFB1 DGKH DIO2 DNER DSG2 ECHDC3 ECRG4 EFHD1 EFNA1 EMSY ENOSF1 EPB41 EPB41L5 ERG ERN1 ERO1B ERV3-1 ERVW-1 EVI2A F13A1 FAM107B FAM110D FAM135A FAM89A FAXDC2 FGFBP2 FLI1 FLT1 FOSB FRAT2 FRK FSIP2 FUT4 FZD10 GALNT18 GCH1 GCHFR GCLC GHR GLDN GLIPR1L2 GPD1 GPR157 GPRASP1 GPRC5A GTF2IRD2 GULP1 HBA2 HBB HLA-F HLA-G HMBOX1 HSPBAP1 IFNLR1 INTU ITGB3BP ITM2A ITPR1 KANSL1 KCNK1 KDM7A KIAA0040 KIF13B KLF15 KLRD1 LARP1B LGALSL LGI4 LMO2 LONRF1 LRCH1 LRRC1 LTBP4 LVRN LYVE1 MAB21L3 MAOB MAP3K5 MARCHF3 MBOAT1 MEF2C MERTK MIPOL1 MLXIP MMRN2 MPV17L MPZL2 MT1F MT1G MT1H MTF2 MTUS1 MXD1 MYORG N4BP2L1 NAA16 NDRG2 NFATC1 NFE2L3 NFKBIE NFXL1 NOVA1 NR4A2 NSUN6 OXNAD1 PAPOLG PARM1 PATJ PCCA PCDHGB6 PDE4D PDK1 PDK4 PDLIM3 PELI1 PER1 PER2 PEX11A PHF21A PHF8 PIGA PIGL PIK3R3 PLAAT3 PLEKHA3 PLEKHH2 PLPP6 PM20D2 POC1B POLB POU6F1 PPP4R4 PRDM5 PRXL2A PSTPIP2 PTPN22 PTPRD PTPRE RAB27A RAB42 RAB4B RABGAP1L RALGAPA1 RAMP1 RAPGEF5 RASEF RASL11A RASL12 REL RELT RERE RERG RFFL RFTN2 RGMA RGPD6 RGS16 RHOU RNF144B RNPC3 RORA RPGR RRAGD S100B SCYL3 SELP SEMA3E SERGEF SERPINA1 SERPINA3 SERPINB9 SETD6 SH3TC1 SHISA9 SHPRH SLC25A27 SLC2A8 SLC36A4 SLC37A2 SLC38A9 SLC43A2 SLC60A2 SOBP SORBS1 SP4 SPATA13 STON1-GTF2A1L STX11 SWT1 SYNE2 SYNGR2 SYTL4 TCAF2 TERF1 TIFA TLCD5 TLR2 TMEM170A TMEM182 TMOD1 TNFSF13 TPD52L1 TSPAN13 TUT4 UPF3B USP54 VAMP2 VAMP8 VWA1 WDPCP WDR89 WDR91 YPEL2 ZBTB16 ZC3H6 ZC3H8 ZNF124 ZNF14 ZNF141 ZNF267 ZNF326 ZNF331 ZNF385A ZNF430 ZNF431 ZNF432 ZNF440 ZNF506 ZNF525 ZNF554 ZNF708 ZNF808 ZNF823 ZNF91 ZNRF2 ZSCAN18 ZSCAN2
Column: ACR2-3-359-s006.xlsx-S4B_-_diff_exp_sample_type-Unnamed_28
Caption: 5117 (44%) were likely housekeeping genes (less than twofold differences in expression) (Supplementary Table **4A**)  Table S4  Click here for additional data file

Genes (35): ABCC5 ADARB1 ARHGEF19 AXIN2 BBS9 BMPER BTBD3 CACFD1 CUL9 DDR1 EPHB3 HAPLN1 HDAC9 HHIPL1 IL17RB INPP4B KPNA5 MEIS2 MKX MORN4 NEURL4 NPIPA5 PGAP4 RCAN3 RHOJ RTKN SEMA3D SEPTIN5 SLC22A15 SLC26A6 TMEM117 TPCN2 TVP23C-CDRT4 VSIG10 ZNF248
Column: ACR2-3-359-s006.xlsx-S4B_-_diff_exp_sample_type-Unnamed_42
Caption: 5117 (44%) were likely housekeeping genes (less than twofold differences in expression) (Supplementary Table **4A**)  Table S4  Click here for additional data file

Genes (36): ABCC5 ADARB1 ARHGEF19 AXIN2 BBS9 BMPER BTBD3 CACFD1 CUL9 DDR1 EPHB3 FAM156A HAPLN1 HDAC9 HHIPL1 IL17RB INPP4B KPNA5 MEIS2 MKX MORN4 NEURL4 NPIPA5 PGAP4 RCAN3 RHOJ RTKN SEMA3D SEPTIN5 SLC22A15 SLC26A6 TMEM117 TPCN2 TVP23C-CDRT4 VSIG10 ZNF248
Column: ACR2-3-359-s006.xlsx-S4B_-_diff_exp_sample_type-Unnamed_43
Caption: 5117 (44%) were likely housekeeping genes (less than twofold differences in expression) (Supplementary Table **4A**)  Table S4  Click here for additional data file

Genes (132): ABHD11 ABLIM1 ABLIM3 ADGRL4 AFAP1L1 ALPL ANKRD9 APOE ARC BCL2L12 BCL9L BDKRB1 C1QA C1QB C1QC C1QTNF1 C3 CASP8 CDC50B CDCA2 CERS4 CES1 CFI CLIC2 COX10 COXFA4L3 CPA3 CTSS CXCL16 CXCL2 CXCL3 CXCL5 DAPK1 DLX4 DNAJC25-GNG10 DUSP4 EBF2 EBF3 EDN1 EPSTI1 EREG EVA1C FABP5 FAR2 FCER1G FGF10 FGL2 FNDC1 FRRS1 GGT5 GLIS3 GPD1L GPR183 GSE1 H2BC12L H2BC15 HAS1 HLA-DMA HLA-DRB1 HLA-DRB5 IFI27 IFI44 IFIH1 IL13RA2 IMPA2 KIAA1217 KYNU LAPTM5 LIF LNX1 MEOX2 MIDEAS MITF MLKL MMD MYD88 NAA80 NAV2 NDUFS7 NMI NRM OAS1 OAS2 OAS3 ORC6 PACS1 PALM PARP12 PARP2 PCDHGA12 PCSK1 PDE1A PENK PF4V1 PLD1 PML PNMA2 PRMT2IP PTGER4 RNF144A SAMD11 SCAMP4 SCARA5 SCG2 SEMA3F SERINC2 SFRP4 SGCA SKA1 SLC25A4 SLC2A12 SORBS2 SP140L SPRY4 SPTLC3 SRD5A3 TEK TGFB3 TICAM1 TJP2 TMEM107 TNFAIP3 TNFRSF1B TNFRSF6B TNFSF12 TNFSF15 TNFSF9 TREM1 TSPAN15 TTC7B TYROBP UBE2E2
Column: ACR2-3-359-s006.xlsx-S4B_-_diff_exp_sample_type-Unnamed_49
Caption: 5117 (44%) were likely housekeeping genes (less than twofold differences in expression) (Supplementary Table **4A**)  Table S4  Click here for additional data file

Genes (132): ABHD11 ABLIM1 ABLIM3 ADGRL4 AFAP1L1 ALPL ANKRD9 APOE ARC BCL2L12 BCL9L BDKRB1 C1QA C1QB C1QC C1QTNF1 C3 CASP8 CDC50B CDCA2 CERS4 CES1 CFI CLIC2 COX10 COXFA4L3 CPA3 CTSS CXCL16 CXCL2 CXCL3 CXCL5 DAPK1 DLX4 DNAJC25-GNG10 DUSP4 EBF2 EBF3 EDN1 EPSTI1 EREG EVA1C FABP5 FAR2 FCER1G FGF10 FGL2 FNDC1 FRRS1 GGT5 GLIS3 GPD1L GPR183 GSE1 H2BC12L H2BC15 H4C9 HAS1 HLA-DMA HLA-DRB1 HLA-DRB5 IFI27 IFI44 IFIH1 IL13RA2 IMPA2 KIAA1217 KYNU LAPTM5 LIF LNX1 MEOX2 MIDEAS MITF MLKL MMD MYD88 NAV2 NDUFS7 NMI NRM OAS1 OAS2 OAS3 ORC6 PACS1 PALM PARP12 PARP2 PCDHGA12 PCSK1 PDE1A PENK PF4V1 PLD1 PML PNMA2 PRMT2IP PTGER4 RNF144A SAMD11 SCAMP4 SCARA5 SCG2 SEMA3F SERINC2 SFRP4 SGCA SKA1 SLC25A4 SLC2A12 SORBS2 SP140L SPRY4 SPTLC3 SRD5A3 TEK TGFB3 TICAM1 TJP2 TMEM107 TNFAIP3 TNFRSF1B TNFRSF6B TNFSF12 TNFSF15 TNFSF9 TREM1 TSPAN15 TTC7B TYROBP UBE2E2
Column: ACR2-3-359-s006.xlsx-S4B_-_diff_exp_sample_type-Unnamed_50
Caption: 5117 (44%) were likely housekeeping genes (less than twofold differences in expression) (Supplementary Table **4A**)  Table S4  Click here for additional data file

Genes (68): ABCA6 ABCA9 ABCC3 ADAM33 ADAMTSL4 ADGRD1 AGRN AGTR1 AMPH CABLES1 CD68 CELF2 CEP85L CLEC2B CMBL CORO6 CSRP2 DAPK2 DNAAF9 DNAJB5 EFNB2 ENGASE EPHA2 GABRE GGT7 GK5 HEBP1 HELZ2 INHBB IPMK KCNJ8 KDM4B KIT LRRK2 MAN1C1 MEIS3 MOB1B MYH2 NEDD9 NICN1 OLFML2A OTUD1 PARD3B PGGHG PRKAG2 PRKCD PTGIR RAB24 RAB3D RASSF2 RIPOR2 S1PR1 SCML1 SLFN12 SSPN ST3GAL5 STAMBPL1 STX16 TARBP1 TBC1D8 TCN2 TNFAIP8 TNFRSF14 TRAF5 TRANK1 TRAPPC2B TSHZ2 ZNF211
Column: ACR2-3-359-s006.xlsx-S4B_-_diff_exp_sample_type-Unnamed_56
Caption: 5117 (44%) were likely housekeeping genes (less than twofold differences in expression) (Supplementary Table **4A**)  Table S4  Click here for additional data file

Genes (67): ABCA6 ABCA9 ABCC3 ADAM33 ADAMTSL4 ADGRD1 AGRN AGTR1 AMPH CABLES1 CD68 CELF2 CEP85L CLEC2B CMBL CORO6 CSRP2 DAPK2 DNAAF9 DNAJB5 EFNB2 ENGASE EPHA2 GABRE GGT7 GK5 HEBP1 HELZ2 INHBB IPMK KCNJ8 KDM4B KIT LRRK2 MAN1C1 MEIS3 MOB1B MYH2 NEDD9 NICN1 OLFML2A OTUD1 PARD3B PGGHG PRKAG2 PRKCD PTGIR RAB24 RAB3D RASSF2 RIPOR2 S1PR1 SCML1 SLFN12 SSPN ST3GAL5 STAMBPL1 STX16 TARBP1 TBC1D8 TCN2 TNFAIP8 TNFRSF14 TRAF5 TRANK1 TSHZ2 ZNF211
Column: ACR2-3-359-s006.xlsx-S4B_-_diff_exp_sample_type-Unnamed_57
Caption: 5117 (44%) were likely housekeeping genes (less than twofold differences in expression) (Supplementary Table **4A**)  Table S4  Click here for additional data file

Genes (158): ABHD14A ACAP3 ACOX2 ADAMTS12 ADAMTS7 AHRR AJUBA ALDH7A1 ALPK2 AMIGO2 AMMECR1 AP3M2 ARHGAP11A ARHGAP22 ASPM ATP6V0E2 AURKA BEND6 C1orf53 C4orf46 C8orf58 C9orf40 CAP2 CARNMT1 CCDC102A CCDC106 CCNB2 CDH2 CDK1 CDK5 CDK6 CENPN CEP55 CHAF1A CHEK1 CKAP2 CNTNAP1 COL7A1 CREB3L1 DIAPH3 DIRAS1 DLGAP5 DNAJC4 DOCK10 E2F1 EMX2 ERCC2 EVA1A EVI5L FAHD2A FANCG FBXO5 FBXW9 FDXR FGF14 FJX1 FOXM1 FZD2 GAS2L1 GGH GREM2 GRIA3 GXYLT2 H2AC7 HACD1 HOXC6 HYLS1 IFT172 IL20RB ILK INKA1 INSYN1 IQGAP3 IRX5 ITGA4 KCTD15 KIF11 KIF20A KIF23 KIF2C KIF3C KRT7 LMNB1 LPCAT4 LRRC15 LRRC45 LRSAM1 MACIR MAGED4B MEAK7 MELK MICAL2 MIS18A MTCL1 NAGPA NAT14 NAV3 NCAPG NCAPG2 NSD2 NTHL1 NUDT11 OSBPL3 PAFAH1B3 PDLIM2 PIK3R2 PLEKHG4 PMM1 POLR3B PPP1R37 PRR16 PTN PUSL1 PXMP2 PXMP4 RAB3B RAD51C RIN1 ROR1 RPP40 SAC3D1 SEMA7A SLC25A10 SLC38A5 SLC8A1 SPATA18 SPC24 SPDL1 SPOCD1 SRD5A1 STAC STOML1 TACC3 TAFA5 TBC1D19 TCF19 TEN1 TFCP2 TIMELESS TIMM23B TMED7-TICAM2 TMEM175 TMEM200A TRIM59 TRNP1 TRPC4 TYRO3 VANGL1 WNT5B WTIP XXYLT1 ZFYVE19 ZMYM1 ZMYM3 ZNF512B ZNF668 ZNF710 ZWINT
Column: ACR2-3-359-s006.xlsx-S4B_-_diff_exp_sample_type-Unnamed_63
Caption: 5117 (44%) were likely housekeeping genes (less than twofold differences in expression) (Supplementary Table **4A**)  Table S4  Click here for additional data file

Genes (161): ABHD14A ACAP3 ACOX2 ADAMTS12 ADAMTS7 AHRR AJUBA ALDH7A1 ALPK2 AMIGO2 AMMECR1 AP3M2 ARHGAP11A ARHGAP22 ASPM ATP6V0E2 AURKA BEND6 C1orf53 C4orf46 C8orf58 C9orf40 CAP2 CARNMT1 CCDC102A CCDC106 CCNB2 CDH2 CDK1 CDK5 CDK6 CENPN CEP55 CHAF1A CHEK1 CKAP2 CNTNAP1 COL7A1 CREB3L1 DIAPH3 DIRAS1 DLGAP5 DNAJC4 DOCK10 E2F1 EMX2 ERCC2 EVA1A EVI5L FAHD2A FANCG FBXO5 FBXW9 FDXR FGF14 FJX1 FOXM1 FZD2 GAS2L1 GGH GREM2 GRIA3 GXYLT2 H2AC7 HACD1 HOXC6 HYLS1 IFT172 IKBKE IL20RB ILK INKA1 INSYN1 IQGAP3 IRX5 ITGA4 KCTD15 KIF11 KIF20A KIF23 KIF2C KIF3C KRT7 LMNB1 LPCAT4 LRRC15 LRRC45 LRSAM1 MACIR MAGED4B MEAK7 MELK MICAL2 MIS18A MTCL1 NAGPA NAT14 NAV3 NCAPG NCAPG2 NSD2 NTHL1 NUDT11 OSBPL3 PAFAH1B3 PDLIM2 PIK3R2 PLEKHG4 PMM1 POLR3B PPP1R37 PRR16 PTN PUSL1 PXMP2 PXMP4 RAB3B RAD51C RIN1 ROR1 RPP40 SAC3D1 SEMA7A SLC12A4 SLC25A10 SLC38A5 SLC8A1 SPATA18 SPC24 SPDL1 SPOCD1 SRD5A1 STAC STOML1 TACC3 TAFA5 TBC1D19 TCF19 TEN1 TFCP2 TIMELESS TIMM23B TMED7-TICAM2 TMEM175 TMEM200A TRIM59 TRNP1 TRPC4 TYRO3 UHRF1 VANGL1 WNT5B WTIP XXYLT1 ZFYVE19 ZMYM1 ZMYM3 ZNF512B ZNF668 ZNF710 ZWINT
Column: ACR2-3-359-s006.xlsx-S4B_-_diff_exp_sample_type-Unnamed_64
Caption: 5117 (44%) were likely housekeeping genes (less than twofold differences in expression) (Supplementary Table **4A**)  Table S4  Click here for additional data file

Genes (296): ABI3BP ADORA1 ADRB2 AFF1 AGT ALMS1 ANGPTL5 APEX2 APOL4 ARHGAP17 ARHGDIB ARID1A ARID2 ARMCX5 ARRB1 ARRDC2 ASXL2 ATN1 ATP6V0A1 ATXN2 ATXN7 BARX1 BCL3 BICRAL BMAL1 BMP2 BMP4 BMP6 BRD4 BTG2 CAB39L CAMK1D CBLL1 CCDC97 CD14 CD74 CDKL5 CDO1 CEP63 CEP70 CHAMP1 CHCHD5 CHI3L1 CHI3L2 CHRAC1 CHST15 CIART CLIP3 CLN6 CMIP CMKLR1 CMTM7 CNOT4 COXFA4L2 CP CPNE8 CREB5 CRTAC1 CRTC2 CRTC3 CSGALNACT1 CUX1 CXCL8 CYP4V2 CYTL1 DCP1B DDI2 DDIT4L DLGAP4 DLX3 DUSP16 EBAG9 EPB41L1 ERFE FGD5 FOXJ2 FOXO1 FZD8 G0S2 GALE GALNT4 GATAD2B GCOM1 GLB1L GLI3 GMDS GPATCH8 GPX3 GSK3A GTF2IRD1 H1-1 H2AC25 H2BC26 HBEGF HIPK2 HIVEP1 HLA-DPB1 HLA-DRA HOXC10 HOXC9 HPCAL1 HSD11B1 HYAL1 ING1 IQSEC1 IRAK2 IRAK3 ISM1 ITGA10 KCNJ15 KIAA0586 KIF16B KMT2A LAMB3 LBP LDLRAD3 LRP8 LSP1 LXN LYN LYSMD1 LYZ MAB21L2 MAF MAFB MALL MANSC1 MARK2 MCCC2 MCM8 MDC1 MECP2 MED14 MEF2D MEGF9 MGP MMP24OS MOSPD3 MPP1 MRAP2 MT1A MTMR10 MYCBP MYOC NDUFV2 NFATC3 NFIA NFIB NFIC NFYC NHERF1 NR1D1 NUP214 NUP35 OGN OLFM1 OMD PALMD PCDHGB7 PDK3 PER3 PEX12 PHACTR4 PHC1 PHF12 PHLPP1 PITX1 PLA2G2A PLBD1 PLEKHM1 PLXDC2 PNP POGLUT1 POLA1 PORCN PPARD PPME1 PPP1R14C PRAF2 PRCC PRDM2 PRELP PREX1 PRG4 PRKACA PRR3 PRUNE1 PSMA6 PTGER2 PTPN2 R3HDM2 RARRES1 RASD1 RBM33 RBM34 RBP4 RCL1 RETREG1 RGS2 RNASE1 RNF130 RPRD2 RPS4Y1 RSPO2 S100A9 SAP130 SCAF4 SCRG1 SEC11C SELENOP SERPINI1 SETBP1 SFR1 SIK3 SIRT6 SIX1 SIX2 SIX4 SLC19A2 SLC25A44 SLC29A1 SLC2A5 SLC38A12 SLC7A2 SLC7A8 SLPI SMO SMOC1 SMOC2 SMOX SNAI1 SOX5 SP110 SPC25 SPECC1 SPP1 ST7 STARD10 STEAP4 STK26 STK35 STK40 SUOX SUSD5 TAF8 TASP1 TCF7L2 TCTN2 TET2 TGFB2 THBD THBS4 THEM4 TIMP4 TLE4 TLNRD1 TLR4 TM4SF1 TMEM106A TMEM164 TMTC1 TNFRSF10A TOP3A TP53INP2 TPGS1 TRAF6 TRIB1 TRIM39 TUBA4A TUBB2B UBAP2 UBE2D4 UBIAD1 UBXN2B USF3 USP36 UXS1 VAC14 VCAM1 VWA5A WDR5B YJEFN3 ZBTB20 ZBTB5 ZC3H11D ZC3H12A ZMIZ1 ZMYND8 ZNF362 ZNF385B ZNF574 ZNF580 ZNF652 ZNF669 ZNF70 ZSWIM1
Column: ACR2-3-359-s006.xlsx-S4B_-_diff_exp_sample_type-Unnamed_70
Caption: 5117 (44%) were likely housekeeping genes (less than twofold differences in expression) (Supplementary Table **4A**)  Table S4  Click here for additional data file

Genes (299): ABI3BP ADORA1 ADRB2 AFF1 AGT ALMS1 ANGPTL5 APEX2 APOL4 ARHGAP17 ARHGDIB ARID1A ARID2 ARMCX5 ARRB1 ARRDC2 ASXL2 ATN1 ATP6V0A1 ATXN2 ATXN7 BARX1 BCL3 BICRAL BMAL1 BMP2 BMP4 BMP6 BRD4 BTG2 CAB39L CAMK1D CBLL1 CCDC97 CCL5 CD14 CD74 CDKL5 CDO1 CEP63 CEP70 CHAMP1 CHCHD5 CHI3L1 CHI3L2 CHRAC1 CHST15 CIART CLIP3 CLN6 CMIP CMKLR1 CMTM7 CNOT4 COXFA4L2 CP CPNE8 CREB5 CRTAC1 CRTC2 CRTC3 CSGALNACT1 CUX1 CXCL8 CYP4V2 CYTL1 DCP1B DDI2 DDIT4L DLGAP4 DLX3 DUSP16 EBAG9 EPB41L1 ERFE FGD5 FOXJ2 FOXO1 FZD8 G0S2 GALE GALNT4 GATAD2B GCOM1 GLB1L GLI3 GMDS GPATCH8 GPX3 GSK3A GTF2IRD1 H1-1 H2AC19 H2AC25 H2BC26 HBEGF HIPK2 HIVEP1 HLA-DPB1 HLA-DRA HOXC10 HOXC9 HPCAL1 HSD11B1 HYAL1 ING1 IQSEC1 IRAK2 IRAK3 ISM1 ITGA10 KCNJ15 KIAA0586 KIF16B KMT2A LAMB3 LBP LDLRAD3 LRP8 LSP1 LXN LYN LYSMD1 LYZ MAB21L2 MAF MAFB MALL MANSC1 MARK2 MCCC2 MCM8 MDC1 MECP2 MED14 MEF2D MEGF9 MGP MMP24OS MOSPD3 MPP1 MRAP2 MT1A MTMR10 MYCBP MYOC NDUFV2 NFATC3 NFIA NFIB NFIC NFYC NHERF1 NR1D1 NUP214 NUP35 OGN OLFM1 OMD PALMD PCDHGB7 PDK3 PER3 PEX12 PHACTR4 PHC1 PHF12 PHLPP1 PITX1 PLA2G2A PLBD1 PLEKHM1 PLXDC2 PNP POGLUT1 POLA1 POLR2J3 PORCN PPARD PPME1 PPP1R14C PRAF2 PRCC PRDM2 PRELP PREX1 PRG4 PRKACA PRR3 PRUNE1 PSMA6 PTGER2 PTPN2 R3HDM2 RARRES1 RASD1 RBM33 RBM34 RBP4 RCL1 RETREG1 RGS2 RNASE1 RNF130 RPRD2 RPS4Y1 RSPO2 S100A9 SAP130 SCAF4 SCRG1 SEC11C SELENOP SERPINI1 SETBP1 SFR1 SIK3 SIRT6 SIX1 SIX2 SIX4 SLC19A2 SLC25A44 SLC29A1 SLC2A5 SLC38A12 SLC7A2 SLC7A8 SLPI SMO SMOC1 SMOC2 SMOX SNAI1 SOX5 SP110 SPC25 SPECC1 SPP1 ST7 STARD10 STEAP4 STK26 STK35 STK40 SUOX SUSD5 TAF8 TASP1 TCF7L2 TCTN2 TET2 TGFB2 THBD THBS4 THEM4 TIMP4 TLE4 TLNRD1 TLR4 TM4SF1 TMEM106A TMEM164 TMTC1 TNFRSF10A TOP3A TP53INP2 TPGS1 TRAF6 TRIB1 TRIM39 TUBA4A TUBB2B UBAP2 UBE2D4 UBIAD1 UBXN2B USF3 USP36 UXS1 VAC14 VCAM1 VWA5A WDR5B YJEFN3 ZBTB20 ZBTB5 ZC3H11D ZC3H12A ZMIZ1 ZMYND8 ZNF362 ZNF385B ZNF574 ZNF580 ZNF652 ZNF669 ZNF70 ZSWIM1
Column: ACR2-3-359-s006.xlsx-S4B_-_diff_exp_sample_type-Unnamed_71
Caption: 5117 (44%) were likely housekeeping genes (less than twofold differences in expression) (Supplementary Table **4A**)  Table S4  Click here for additional data file

Genes (70): ACD AMIGO3 ARHGEF18 ATP10A ATP13A2 ATPSCKMT BAALC BCS1L BOLA3 CAAP1 CBS CDCA7L CHST10 COL11A1 CPNE2 CTPS1 DDX47 DMAP1 DSP DTX3 ELOVL4 EPS8L2 FBXL19 FBXL6 GEMIN7 GET1 GPT2 HMGB3 HS3ST3A1 HS3ST3B1 INCENP INO80E INTS7 IQCE KATNB1 KLC2 LRR1 MAD1L1 MEN1 MIB2 MON1A MVK NBPF1 NCAPD3 NIPAL3 PCYT2 PHETA1 PHLDA2 PLXNA3 POLD1 PPP1R26 PRKD1 PRKG1 RABEP2 RABIF SACK1G SDC1 SERP2 SLC25A15 SLC6A9 SLC9A7 STK36 TARBP2 TENT5B THAP1 TRAPPC14 VAV2 ZACN ZNF408 ZWILCH
Column: ACR2-3-359-s006.xlsx-S4B_-_diff_exp_sample_type-Unnamed_77; ACR2-3-359-s006.xlsx-S4B_-_diff_exp_sample_type-Unnamed_78
Caption: 5117 (44%) were likely housekeeping genes (less than twofold differences in expression) (Supplementary Table **4A**)  Table S4  Click here for additional data file

Paper: PMC8207692 (part 1 of 3)
